Paper: PMC8828995
Source: Rummagene, which extracts columns of genes from supplementary tables. Genes are given as human symbols even where the study used another organism, and not in the table's order.

Column: ERJ-03979-2020.Tables.xlsx-Table_S2-Table_S2_Mendelian_Randomization_analyses_of_the_proteome_GWAS_Emilsson_et_al_and_the_IPF_GWAS
Genes (730): ABO, ACE, ACHE, ACP1, ACP5, ACP6, ADA2, ADAM12, ADAM19, ADAM22, ADAM23, ADAMTS13, ADAMTS5, ADGRE2, ADGRF5, ADH4, ADH5, ADH7, ADIPOQ, AFM, AFP, AGRP, AGT, AHSG, AKR1A1, AKR1B1, AKR7A2, ALDH3A1, ALOX15B, ALPG, ALPP, AMY2B, ANG, ANGPT1, ANGPTL1, ANGPTL3, ANXA2, AOC1, AP1G2, APCS, APLP2, APMAP, APOA1, APOA5, APOB, APOBEC3G, APOE, APOF, APOH, APOL1, ARHGAP1, ARL3, ART3, ART4, ASAH2, ASIP, ASPH, ASPN, ATP1B2, AZU1, B3GALT6, B3GAT3, B3GLCT, B3GNT8, B4GALT2, B4GALT6, BCAN, BCHE, BDNF, BOC, BPI, BPIFA2, BPIFB1, BPNT2, BST1, BTD, BTNL8, C1QC, C1QL1, C1QTNF3, C1QTNF5, C1R, C1RL, C1orf56, C2, C3, C4BPA, C5, C7, C8G, C9, CA1, CA10, CA3, CA6, CA8, CACNA2D3, CALCOCO2, CAPG, CAT, CBLN1, CBR1, CBR3, CCL14, CCL15, CCL16, CCL17, CCL18, CCL21, CCL22, CCL23, CCL25, CCL27, CCL3, CCL3L1, CCL4L1, CCL5, CCL7, CCL8, CCN2, CCN4, CCN5, CD109, CD14, CD177, CD200, CD209, CD274, CD300A, CD300E, CD33, CD48, CD59, CD5L, CD7, CD8A, CDCP1, CDH11, CDNF, CDON, CEL, CFB, CFH, CFHR1, CFHR4, CFHR5, CFI, CHGA, CHI3L1, CHI3L2, CHIT1, CHL1, CHRDL2, CHST1, CHST11, CHST12, CHST9, CKM, CLEC11A, CLEC12A, CLEC1B, CLEC3B, CLEC4C, CLIC5, CLMP, CLN5, CLPS, CNDP1, CNP, CNTFR, CNTN1, CNTN2, CNTN4, CNTN5, CNTNAP2, COCH, COL11A2, COL15A1, COL18A1, COL6A1, COLEC11, COLEC12, CPA4, CPB1, CPB2, CPNE1, CPQ, CPXM1, CPZ, CREB3L4, CREG1, CRELD1, CRHBP, CRIPTO, CRISP2, CRLF1, CROT, CRP, CRTAC1, CRTAM, CRYZ, CSGALNACT2, CSK, CST1, CST2, CST3, CST4, CST5, CST7, CTRB1, CTRB2, CTSB, CTSC, CTSD, CTSF, CTSH, CTSS, CTSZ, CXCL11, CXCL16, CXCL5, CYB5D2, CYTL1, DBNL, DCBLD2, DEFB1, DKK1, DKK2, DKK3, DLK1, DNAJB11, DNER, DPP7, DPT, DSG2, DUT, DYNLL2, EBI3, ECH1, ECM1, EDAR, EFEMP1, EGF, EMILIN3, ENDOU, ENG, ENPP5, ENPP7, ENTPD1, ENTPD5, EPHA1, EPHB2, EPHB6, ERAP1, ERAP2, ESAM, EVA1C, F11, F13B, F5, F7, FABP1, FAH, FAM151A, FAM171B, FAM177A1, FAM3B, FAM3D, FAS, FCER2, FCGR2A, FCGR2B, FCGR3B, FCN1, FCN2, FCN3, FCRL1, FCRL3, FCRL4, FGF7, FGFBP3, FGFR3, FGL1, FHIT, FKBP7, FLRT2, FLRT3, FLT4, FMOD, FN1, FOLH1, FRZB, FSTL1, FTCD, FUT3, FUT5, FUT8, GAA, GABARAPL2, GALNT16, GDF15, GDI2, GFRA1, GFRA2, GFRAL, GGH, GHR, GKN2, GLCE, GLO1, GNLY, GNMT, GNPNAT1, GNPTG, GOLM1, GP1BA, GP6, GPC5, GPNMB, GRAMD1C, GSN, GSTM3, GSTO1, GXYLT1, GZMB, H6PD, HAVCR1, HAVCR2, HBZ, HDGF, HDHD2, HGFAC, HIBCH, HNRNPAB, HP, HPGDS, HPSE, HRG, HSD17B14, HSP90B1, HSPB1, ICAM1, ICAM5, ICOSLG, IDUA, IFNAR1, IFNLR1, IGDCC4, IGF2R, IGFBP3, IGFBP5, IGFBP7, IGFLR1, IGLL1, IL10RB, IL11RA, IL12B, IL12RB2, IL15RA, IL16, IL17RD, IL18R1, IL1R1, IL1R2, IL1RAP, IL23R, IL27RA, IL33R, IL36R, IL5RA, IL6R, IL6ST, IL7, IL7R, INPP5B, ISLR2, ITIH1, ITIH2, ITIH3, ITIH5, JAM3, JAML, KDR, KIAA1549L, KIAA2013, KLK10, KLK11, KLK13, KLK14, KLK7, KLK8, KLKB1, KNG1, KYNU, LAG3, LAMC2, LANCL1, LBP, LCT, LEAP2, LECT2, LEPR, LGALS2, LGALS3, LGALS3BP, LGALS4, LGALS9, LGMN, LHB, LILRA3, LILRA4, LILRA5, LILRA6, LILRB1, LILRB2, LILRB5, LIPN, LMAN2L, LMNB1, LPO, LRIG3, LRP11, LRP12, LRP8, LRRC15, LRRC4C, LSAMP, LTF, LY9, LYVE1, LYZ, MAN1A2, MAN1C1, MAN2B2, MANBA, MANEA, MANF, MANSC1, MANSC4, MAPK13, MASP1, MATN4, MBL2, MDH1, METTL24, MFAP2, MFGE8, MGAT4B, MGP, MIA, MICB, MIF, MINPP1, MLN, MMP1, MMP10, MMP12, MMP3, MMP7, MMP8, MMP9, MPG, MPO, MSMB, MST1, MTHFS, MXRA7, NAAA, NAGK, NAGPA, NCAM1, NCAM2, NCR1, NCR3, NEGR1, NELL1, NEO1, NFASC, NID1, NID2, NLGN2, NMB, NME2, NPNT, NPPB, NPTX1, NPTXR, NPW, NQO1, NRP1, NRXN3, NT5C, NTM, NTN1, NTN4, NTNG1, NTRK3, NUDT9, OAF, OBP2B, OLA1, OLFM1, OLFM2, OSCAR, PCBD1, PCDH9, PCOLCE, PCOLCE2, PCSK1, PCSK7, PCSK9, PCYOX1, PDCD1LG2, PDCD5, PDGFD, PDGFRB, PDIA3, PDIA5, PDLIM4, PDXK, PEAR1, PEBP1, PENK, PF4V1, PGLYRP1, PGLYRP2, PI3, PILRA, PIP, PKDCC, PLA2G2A, PLAT, PLAU, PLAUR, PLEKHA7, PLG, PLXNA1, PLXNB2, PLXNC1, PMEL, PNLIPRP1, PNLIPRP2, PNP, POFUT1, POFUT3, POGLUT1, POGLUT3, POMGNT2, POSTN, PPID, PPIE, PPIL1, PPT1, PRCP, PRDX6, PREP, PROC, PROK2, PRSS22, PRSS57, PRTN3, PSAP, PSAPL1, PSG3, PSG4, PSG5, PSMB1, PTGFRN, PTGR1, PTPRU, PXDN, PYY, PZP, QDPR, QPCT, QPCTL, QSOX1, RAB6B, RARRES1, RARRES2, RBP4, RECQL, REG1A, REG3G, RELT, RET, RGMA, RIDA, RNASE1, RNASE2, RNASE3, RNASE4, RNASE6, RNPEP, ROR1, RPN1, RRM2B, RSPO3, RSPO4, RTN4R, S100A12, S100A7, SAA1, SCARA5, SCARF1, SCG3, SCUBE1, SECTM1, SELL, SELP, SELPLG, SEMA3E, SEMA3G, SEMA4C, SEMA4D, SEMA5A, SERPINA1, SERPINA10, SERPINA11, SERPINA12, SERPINA3, SERPINA4, SERPINE2, SERPINF1, SERPING1, SFRP4, SFTPB, SHANK3, SHBG, SHMT1, SIGLEC12, SIGLEC14, SIGLEC6, SIGLEC7, SIGLEC9, SIRPA, SIRPB1, SIRPG, SLAMF7, SLITRK3, SMOC1, SMPD1, SMPDL3A, SNCA, SOD3, SPARCL1, SPATA20, SPINK1, SPINK2, SPINK5, SPINK6, SPINT2, SPINT3, SPOCK2, SPOCK3, SPON1, SPON2, ST3GAL1, ST3GAL6, SULT2A1, SVEP1, SWAP70, SYT11, TAPBP, TAPBPL, TBCE, TCN1, TCN2, TEK, TF, TFF1, TGFB1, TGFBI, THBS2, THBS4, TIE1, TIMP2, TIMP3, TIMP4, TIRAP, TMEM106B, TMEM132A, TMEM132C, TMEM132D, TMEM190, TNC, TNFAIP6, TNFRSF10B, TNFRSF11A, TNFRSF19, TNFRSF6B, TNFSF12, TNFSF14, TNXB, TPI1, TPSAB1, TPST1, TPST2, TREM1, TREM2, TREML1, TREML2, TXNDC15, TXNDC5, TYMP, TYRO3, UBASH3B, ULBP3, UNC5C, UNC5D, UROS, UST, UXS1, VAV1, VEGFA, VEGFC, VIT, VSIR, VTN, VWA2, VWC2, VWF, WARS1, WFDC1, WFDC5, WFIKKN1, WFIKKN2, XXYLT1, YWHAB, ZG16B
